Paper: PMC8439024 (part 4 of 4)
Source: Rummagene, which extracts columns of genes from supplementary tables. Genes are given as human symbols even where the study used another organism, and not in the table's order.

Column: 12863_2021_992_MOESM3_ESM.xlsx-Additional_file_3_BEC_DE-Unnamed_9
Genes (2280): KCTD10, DPM3, NAB1, RBCK1, POLR1B, MOSPD2, SERINC3, ERV3-1, MXD1, HECW2, TICAM2, ADPRS, ELF1, CRTAP, CCNB2, CCNA1, ANKRD46, ZSCAN18, TSPYL4, UVRAG, ITPR3, FGD5, ARHGAP29, H2AC8, CXCL8, FBXO7, NUB1, ERN1, GOPC, CISD1, MASTL, LIMK2, TNFAIP2, CNOT10, ZNF768, COMMD1, PGBD3, ANP32E, CYB5R1, LITAF, TGFBR2, CASP1, LRP11, USP28, RASIP1, SLC31A2, PCYOX1, EFNB1, ISG20, BAHD1, RNF146, GSTA4, IFI27L1, PCSK7, ZNF697, RHBDF2, MFGE8, INSIG1, NOP14, COL5A2, NDUFB3, CMC4, MED26, ST6GAL1, TSR2, FARP1, NRIP1, NUPR1, PELO, RELL1, RPL24, ADO, CCDC174, PMP22, TECR, NTPCR, H1-2, STX3, GPRIN1, GPX4, DCTN3, EPS8, IAH1, CD68, KBTBD2, FGFR1, AFAP1L1, CLCF1, IDH3G, MRPS34, SAMD9, P3H1, SNX21, MMP14, SLC38A1, NDEL1, BCAM, ITGA3, DDI2, TMEM158, REST, SREBF1, PSMC3IP, SLC12A7, OSBPL3, SKA2, UBB, SMUG1, SASH1, SYNGR2, CDKN1A, RNF31, BTD, TRIM35, MPC2, LAPTM4A, FAM174A, DYRK2, ARHGDIA, TIMP1, MIF, NEMP1, DPCD, ARMC9, B3GNT5, ANLN, ENTPD7, MAPKAP1, SPHK1, MORF4L1, FSD1, SFXN3, TEAD1, H2BC3, CASP4, SPRYD3, CCDC32, CPEB4, TNC, KCMF1, PTPRG, MAGED1, ZFAND2A, H4C13, SHANK3, KLF12, CYTL1, SLC36A1, MMP1, OGFRL1, PTPN11, TGFB1, SNX14, PDXP, KLHL8, TNFRSF10B, INO80B, H3C15, PTPRH, RPP40, USP19, MTERF3, PRSS12, DOCK4, CHAC2, COX8A, HS6ST1, NT5DC2, GLUL, BAZ2A, TOGARAM1, SERPINB10, ACTN4, MT1X, ANKRD37, ADM2, CRYL1, ASPH, UPF3B, LIAS, ABHD17A, MAFF, ANGPTL4, PKMYT1, ARHGAP21, TCF4, CARD6, MTCP1, ZNF623, GALNT2, PLAAT3, ZNF621, PRKCH, EDEM2, PLCL2, IFI6, CXCL2, CD55, BACE2, IER3, CYGB, FOXRED2, UNC93B1, KCTD7, CCDC28A, DHCR24, LRBA, COL6A1, DPYSL2, SLC5A6, SLC48A1, MIMS1, GLIS3, SLC16A3, HS1BP3, FTH1, DVL1, H3C1, KIAA1671, N4BP1, ETS2, GIGYF1, CSF2RB, ADGRG1, PLOD1, METTL21A, ARMCX4, MRPS28, PER1, ENG, CDC42EP3, TRIM56, C1orf159, PDLIM3, GMFG, DDX42, TNFRSF10D, PGF, VPS25, FLT1, PLEKHO2, MDK, SPHK2, CYYR1, NPC1, KRCC1, AFDN, EMCN, NUCKS1, YAE1, TP53INP1, CDC42EP5, FAM76A, PMM1, AP1S3, RNF38, UQCC3, ELK4, SCARF1, PRRG1, TMEM47, FOXL1, BIRC5, ARHGAP17, CLEC2B, VKORC1, RNASE1, CTPS1, FBRS, H4C9, SLK, HPS1, RIMOC1, SLC66A1, ALDOA, ACAT2, CMIP, PDS5A, APLN, H3C11, SMOX, VEPH1, GLG1, PDLIM5, APOL2, BCAS4, HMOX1, HDDC2, BGN, FZD4, PSAP, MT1E, RNF19B, INSIG2, UGP2, CDKN2B, DENND4A, NXT1, RND1, CPQ, RPA3, CUZD1, TMC6, MGLL, H3C2, RFXANK, RPS6KA3, SLC8B1, CGAS, SUCLA2, ZNF614, SOX7, VAMP5, RTL8B, SLC39A6, ERGIC2, SMAD1, MINDY4, PPP1R3C, MAN2A2, SCLY, OCIAD2, KDELR3, FAM24B, NAMPT, PRKD2, NSMAF, GCNT1, PSMD2, BID, CFAP97, FAM135A, SKIC8, ZNF518B, WDR81, ZNF205, PABIR2, LAMC1, H2BC14, MAGED4, U2AF1, SRSF7, IFIT5, WASHC2C, NAV1, ZWINT, SPSB1, SGPP1, B2M, CYSTM1, SAR1A, H4C4, MRI1, APOOL, WBP1, ARMCX1, FRMD4B, IRF1, UGCG, FAM162A, SEC23A, TIMM44, MAP2K1, PDP1, MELK, ZNF581, SIGMAR1, ZNF48, PSMB8, KIF13B, AGO3, MBIP, RCBTB1, H4C11, KIFC2, LTA4H, H2AC12, SLC35F5, TPX2, ZNF354A, ZDHHC7, CNKSR3, CEP68, NR1D2, RRM2B, TRIM5, NAA16, CCN2, PGM1, PRIM2, ANXA5, SMC6, ME2, ERI3, ITGA2, SPCS1, SCARB1, ID1, TAF13, FBLIM1, RBM14-RBM4, LY6E, ZDHHC14, HYLS1, CENPK, FKBP9, SLC25A13, IPMK, EMILIN2, EVI5L, DOK1, TRIQK, SEC61B, POPDC1, LRIG3, CARD16, EVC, GCLC, ABHD12, SQSTM1, RABGEF1, SLC12A2, P3H3, PLPP3, NOTCH4, PLEKHA2, FKBP10, H4C15, ZNF185, PLA2G12A, CITED4, SPEN, NRIP3, LZIC, YAP1, PARVA, H4C2, SIAE, MGST2, AFF1, MT-ND1, IST1, ENO2, MYO5A, FUS, MANSC1, CXCL1, TOP6BL, RRBP1, TMEM214, UGDH, LYRM7, CMTM3, KNSTRN, KLF10, INPP1, FBN2, ETFB, VSIR, PARVB, KDELR2, TUT1, CAP2, LAMA5, H4C12, CAPN15, TINF2, RWDD2A, TRAPPC5, TMEM44, VEZF1, EIF1B, PARP4, NPTN, SARNP, SLC7A11, ZHX3, OSBPL10, ORAI1, H3C12, ADM, TNFRSF1B, CRELD2, NES, PPARD, RNF2, URM1, ZNF555, FLYWCH1, CAT, PPP3CB, SEPTIN11, SFT2D1, BCOR, TUBG2, CTIF, TLNRD1, BTN2A2, PRR14, EMP3, ADAMTS1, NFKBIB, CENPF, ZFYVE1, CCDC122, LIPA, PKIA, MKNK1, LMAN2, HLA-A, SEMA4B, NECTIN3, LY6K, CHKA, DDAH1, USP36, ZC3H8, ZNF521, CHST3, CD276, CSRNP2, CDV3, NHSL1, MT-CO1, MPRIP, SIN3A, INCENP, MEX3C, ADAMTS6, XPC, H2AC17, CCL2, BUB1, NME2, SYNE2, CLEC11A, MZT2B, SIPA1L2, ATP13A2, NDUFA10, MIIP, RC3H2, TTC39B, NLRC5, GNA13, HNRNPH2, GPX1, EXT2, ZNF844, AXIN1, AMOTL2, ARL14EP, BEX1, COL8A1, SLC35B3, KCTD11, TERF2IP, RARA, BCLAF3, RAB1A, STIMATE-MUSTN1, GGT5, FAM114A1, GAN, SNAPC1, ZC3HAV1, CRIPT, TAL1, COX16, PREX2, SEC13, CENPO, YIF1B, CLMB, MPDU1, GPR180, GATA2, NRG1, FSTL3, PGAP4, SLC17A9, SYNC, ZNF419, HHIP, INPP5A, ICAM3, TNPO1, KRT19, ZNF740, NCLN, USF1, FAM229B, SPSB3, FOXC2, FBXO17, EMC10, EDEM1, EVA1C, WDR75, PCK2, CSNK2A2, RCAN1, SH3RF3, ZNF846, RNGTT, IL6, PRSS3, LIPG, NFE2L2, RNF138, ZNF316, RHBDD2, MAP4K3, MMRN1, FBXO10, CBARP, CALD1, GBP3, GCAT, SLC35G2, FILIP1L, STT3A, AOPEP, OAF, ATF3, ZNF347, THUMPD1, NIPSNAP1, GMFB, UBE2B, IP6K1, APLF, ANKRD13C, POP5, MGA, NREP, ZFP36L2, NR1D1, TNFSF18, MEX3A, PLK2, CCDC127, EPB41, NF2, SMG7, SRA1, TAF8, PRMT2IP, AAR2, METTL25B, TSPAN7, IFI27L2, DDB2, H2AC13, ISG15, CPEB2, BIRC2, SLC35B2, JOSD1, PLPP1, NUDT16L1, CD63, RTL8C, EIF2AK3, PGRMC1, ANKMY1, FAM89A, METTL4, MMRN2, PCBD1, FN1, PLA2G4C, NT5DC1, OTUD4, RBBP6, TAP2, IGFBP7, DDX6, CDC50A, CCNL1, PATL1, RRP1B, ERRFI1, GSDMD, PGD, MICU1, CBX5, SEC61G, ULBP1, TCN2, HES4, ZNF267, CAPN10, H2AC4, SRPRB, NCOR2, DENND1A, CCNB1, CENPA, CDC42EP2, TCTA, MDH1, GRINA, B4GALT7, KLF2, PARK7, CPOX, DYSF, HOXD3, CEP57, LAP3, EPM2AIP1, NTAN1, CALM2, NQO1, CDK13, YEATS2, RFC5, AIFM1, HABP4, FKBP7, STEAP1, NUP155, SLIT2, SEPTIN7, ENC1, HIF1AN, NLRP1, ZFYVE26, PGK1, GNS, MANF, ZXDC, ZNF628, SLFN12, ESM1, SFSWAP, PTGS2, WARS1, RXRA, ITM2C, SMARCD2, SKP2, XPO5, TRIB3, H4C5, BCAR1, SLC9A1, B3GALT6, AGTRAP, LRRC70, ADNP2, GIMAP6, PNPLA4, TRIM47, CRADD, HIP1, PFDN1, NIBAN1, NDUFS4, DDIT4, PNMA2, NFYB, DENND4B, FPGS, LMNA, AKT2, IRF7, TGIF1, SERPINB8, DVL2, DAP, CHD3, ANKRD11, REV1, SEC24D, FSTL1, ZNF598, ARFGAP2, HSD17B12, PTPRK, CCDC80, ZBTB43, BCHE, USP25, MT2A, TUBGCP6, CHPF2, VPS8, FADS2, OPTN, PLOD2, HEY2, MRPL27, EML1, RGS12, CKB, SHTN1, PIN4, TGIF2, THAP4, NMI, KLF11, NME4, HSPA5, TMED9, PLCG1, NOVA2, TREX1, CFLAR, DNPEP, KLHL20, SSR3, UBL5, PHYKPL, ISCU, RAD51, DDX41, PDE4DIP, FAM111A, HERC3, ZWILCH, DGLUCY, MARCHF3, GSTP1, SLC1A1, EEF1A2, SLC35B4, GOLIM4, LIN7C, MRPL17, KANSL1, BRAP, RAB33B, GOLT1B, ISOC1, ZNF317, BTG3, CREB3L2, RNASEK, ZNF320, NPIPB5, ZNF140, ZDHHC16, CSRNP1, H2BC17, ZC3H10, ATPAF2, PCBD2, CLU, KRT18, TUBA1C, ATP8B2, RNASE4, BPNT2, GLA, MFSD1, KRT7, EPB41L5, MTNAP1, NXF1, PDRG1, COL5A1, ARSJ, ZBTB24, SAMD9L, ACVRL1, NCAPD3, CDC20, FAM168A, FN3K, MRC2, MARCKS, ZNF655, PDE8A, STAB1, NOP56, ATP5MC3, ANAPC11, HDAC5, A1BG, XYLT2, TEX30, TXLNG, TPI1, PLAUR, EID1, RPP25, P4HB, FLNB, MLLT3, SLC6A15, RIPK2, MED17, CASKIN2, GOLM2, EWSR1, LAPTM4B, MCAM, CHAC1, CAVIN2, TBL2, HYPK, CEBPG, ADAM17, CAP1, FNIP1, CENPW, PTPDC1, NDN, BNIP3L, KCNG1, HSP90AA1, ILKAP, TRIM11, RASAL2, CXCL12, KDM6B, UBE2C, PDK1, NRCAM, BAG1, RFNG, FBXO6, IDH1, ADARB1, S1PR3, MOSPD3, MTA1, PJA2, KIF13A, GNG10, PNPT1, KRI1, EXOSC6, GDF15, IFI30, FBXW7, IGF2R, NUP42, H1-4, RANBP3, FAM3C, STK38L, MYBL2, PCDH10, ELOVL6, SCRIB, CLK1, IK, PISD, MAP1A, TUSC3, PDCD2, TNFRSF6B, SPCS2, ATP6V0A1, EFNA1, LAPTM5, SSR1, RNASET2, FOXO1, PRDX4, MYL9, SNRK, INHBA, ATP1B1, ARID5A, CAD, CTSO, RARG, ING1, FOCAD, RPL22L1, SHE, CDK11B, STAG1, ZNFX1, BTG2, ZFP90, IFI27, TMEM160, GUCD1, SERPINB1, TMED8, DNAJA1, WDFY1, PLK3, ICAM1, VRK2, SULF2, CHD1L, LRP6, SH3BP2, H1-0, LPCAT4, SPATA20, TOB2, PARP14, VWF, SMPD1, TBX1, GJA1, DHFR, MREG, MLEC, PKN1, GAS6, JKAMP, NUDT19, APPL2, SH3PXD2A, NFE2L3, PSME2, TBX18, ST7L, EIF4E2, EXOC6, YIPF2, CNRIP1, TTC19, BMAL2, SVIP, ILRUN, INPP5K, TASOR, DEPDC1, ZFP36L1, CCDC28B, SUOX, SYAP1, DSP, NBN, SFI1, HIPK2, SENP5, TAP1, ULK3, ARMC7, HDAC9, YPEL5, REEP5, RIN1, MTCL2, TNS1, TYMP, RNF213, COA7, IFFO1, DDR2, INF2, RESF1, CCNDBP1, CACNA2D1, ATF4, SLC7A5, JADE3, UBE4B, SEMA6B, TFDP2, CAMSAP1, TTPAL, TCF19, JAK1, HMGN3, LPIN2, ANKRD1, LYSMD2, PLAT, PLEKHG4, MAP2, CLDN1, GYS1, SOX13, RNASEH2A, TAPBP, CAPN5, DHCR7, PTX3, RAB34, CARD8, NAV2, C12orf75, ATP6V0A2, GADD45A, MED25, SLC43A3, TNS2, CALR, NCAPD2, PKIB, YIPF4, EIF2B3, ACBD3, RAB29, ERLEC1, TUBE1, MCL1, PDCD2L, STEAP1B, TASOR2, NRP2, MCRIP1, HMGA1, PIK3C3, SIL1, IFITM2, STOML1, PCMTD2, POLR2F, PTGFRN, TM6SF1, SH3BGRL2, PRXL2B, DLG1, ZBTB1, GEMIN8, YOD1, PGAM5, HNRNPD, SDCBP, CCNG2, ARHGAP22, PRICKLE3, SLC39A10, TUBB2B, COL13A1, SPATA18, E2F7, H2BC5, PELI1, ST7, ZFYVE16, WDR54, INPP5F, CEP78, H1-10, TFPI, FLOT1, PIGF, SLC30A1, ECSCR, VPS29, RAB43, PINK1, ANKRD13A, KLF3, MCM5, ERCC6, PHF13, GRAPL, POSTN, JUP, HLA-C, PTPN23, RGMB, AP1S1, MAP4K4, ATXN1L, DUS4L, PBX3, NADK2, MCEE, STIMATE, H2AC19, ECT2, TRIM39, ITGA1, PLEKHG5, ZNF71, GTF3C4, RP9, FKBP14, UBR3, EPB41L3, MRPL41, TBP, AKAP17A, RFLNA, TOP2A, NCAPG, KLF4, ITGA6, STC1, RGL1, ADAM19, LHPP, POLR3C, KDM7A, FOXP1, AMMECR1, PPP1R11, BMI1, EXT1, OSGIN2, SERPINB9, TNFRSF21, AAMP, CTPS2, ROBO4, ORC6, LGALS3BP, TXNL4B, H2AC15, TIMM10, AK2, ARHGAP1, H2AC18, SERPINB2, TXNDC15, ZNF333, PALM2AKAP2, ATF6, SLC30A5, TOR4A, TUFT1, SPARC, SWT1, BNC1, TRIP13, CEP95, SSR2, PDE2A, ZNF414, PKM, KCTD20, KIF22, AJUBA, RASSF1, NCOA6, ZBTB20, NXN, PLEKHO1, CSF1, LRRC75B, TUBB3, ENO1, B4GALT4, TNFAIP8, DUSP6, RECQL4, LEO1, TPGS2, ATXN2L, NLGN4Y, RAD9A, STK17B, WASF1, SLFN5, AHNAK, CTNS, MAPK11, APP, GOT1, XIAP, SYVN1, PTPRS, BCL3, CEBPB, BEX4, PARP10, BBC3, CD93, P3H4, F11R, MINK1, H3C8, SAP130, TMEM62, NT5C3A, SPESP1, FAM107B, TPBG, KIRREL1, APOLD1, ITGA4, KIF23, PHACTR4, VPS45, P4HA3, PTPN2, FAM167A, TRIM69, CDH13, TJP2, FKBP5, KLF6, DNAJB4, PPP1R3B, RBX1, ANXA11, SNRNP25, PHLDA1, NPTX1, DGKH, HIVEP1, CORO1C, LYSET, GLT8D1, ZBTB2, RFFL, HCLS1, EHD4, ZNF746, ZNF800, P2RX4, RRAGC, ATOH8, ISYNA1, ELK3, PSMD11, CERCAM, CLCN7, MICOS10-NBL1, MDFI, IRF2, CNDP2, ZNF503, PLA2G4A, TIMM10B, RECK, RUVBL2, FOXD1, HELLS, DIAPH3, SIK1, HSPA9, MPZL2, H2AC6, IGFBP3, COXFA4, ARHGAP39, STAG2, SOX12, HELZ2, VPS9D1, PRKAR2B, SNRPA1, GLCE, SIDT2, MICB, L3HYPDH, TRIM22, SLC35F2, FBXL6, ZBTB25, ZSWIM7, ZNF773, LMO4, COX7A1, STAT5B, JAK2, DDX60L, EDIL3, AHR, TPP1, A4GALT, FAM241A, FAM76B, H2AC7, LBH, SELENOM, ALKBH3, WHAMM, HSPG2, C1orf198, RALGAPA2, TMED7, CCDC93, ERLIN2, RIPK1, ERO1A, KLHL7, STAT1, DOCK1, CMTM7, FBN1, KIAA2013, BORCS7, BMP2K, ZDBF2, ZBTB10, CD59, PEX19, DNAJA4, TBKBP1, RFX7, B3GALNT1, SKP1, SETD9, PGRMC2, LIMD2, ZNF664, METTL8, IDH2, KDR, UBE2T, FRMD6, STX17, TACC3, YES1, TJAP1, H1-5, ATG9A, SEC14L1, SP4, PIGS, SLC25A37, LRSAM1, PYGB, SMCHD1, TXNRD2, GIT1, FUOM, RAC3, LRIF1, KCTD9, ITPKB, NMT2, FES, SDC2, IRF2BP1, CEP55, ACTA2, NPC2, PPIB, NFIL3, MRAS, NUS1, HNRNPH3, TMED7-TICAM2, HNRNPA1, CHSY1, ANKRD27, S1PR1, UBA5, TGFBI, KCTD21, ARL10, SYT1, ALAD, TRAF4, ZNF22, FNBP4, MAST4, TMEM263, TPM2, UBE2J2, NDUFC2, CIPC, DKK3, AP1AR, KLHL24, GET4, PUS7L, MXRA7, HOXB7, MEDAG, PIGW, ACAD8, SACK1G, PRKX, RAB9A, RER1, CRY1, ALKBH6, RNF8, LIFR, ASB1, C1D, ZNF121, ALDH1A1, ABI3, ARHGAP11A, PRELID3A, GTF2H5, ERAP1, ZNF28, VEGFC, CDK5, HYI, MET, MBOAT2, DTX3L, MYLIP, AK4, RAC2, MYCBP, NFKBIZ, CLDN11, LXN, TSLIG3A, ESRRA, CD2AP, PSMD12, ARAP3, NOTCH1, CD47, KDSR, RRM2, CNTNAP1, PRKAB1, MTHFD2L, HILPDA, AGRN, GASK1B, NCEH1, CASP3, MOCS1, CYLD, RHOQ, NFATC1, PDGFA, PDIA3, RCBTB2, CYB561D2, MYD88, TRMT5, ABCG1, H2BC15, MGP, SPRED1, PRKCE, H3-3A, CEBPD, ZSWIM4, SURF4, SP110, FTO, EIF4EBP2, TIMM17B, GNPDA1, ALAS1, HSPB8, ZNF75A, PTCHD4, GALNT10, NFKBIA, KIF11, CYB5R3, STAT2, SMAGP, PCGF5, RHBDD3, ZC3H7B, ZNF622, GMPPA, YPEL2, TRIM16, ACTB, NDFIP2, CCN1, IQCN, NFKBIE, LAMC2, PPP1R15A, MELTF, ARID5B, SP140L, H2AC16, PLIN3, TYW5, TCP11L2, IGF1R, CYTH3, ICAM2, MARCKSL1, DCP1A, CST3, CBFA2T2, PRDM4, CCDC112, CLUH, DGUOK, PDZD11, SQLE, GEMIN5, AARS1, MFNG, COL4A1, CNP, HOXB3, NSG1, FTL, AURKA, GAB2, PCBP4, EIF5, TRAM2, RAF1, TAB2, SLC25A33, SH3RF1, STC2, CDK2AP1, ZNF677, SLC25A10, MYO9B, ATP2B1, USP21, PEX2, CAPZB, TP53, JUNB, VPS26A, NOL3, TSLIG3C, HMGA2, CYBRD1, CORO7, TNFRSF10C, KIFC3, SSX2IP, NACAD, ZFP41, SNCA, GSDME, LSM7, YTHDF1, TUBA1B, HLA-B, KANK2, PDGFC, RALA, MMP2, PLSCR1, JADE2, ATG2A, TXNRD1, MKNK2, SYDE1, UHRF2, SPC24, COG7, RIGI, PLEKHF1, THBD, CREBRF, NCK1, ATF6B, MSL3, PPP2R1A, NEK7, PNP, ADPGK, NCOA7, CALU, LMBRD1, CDC42EP1, PRAF2, TTLL12, FKBP1B, HJURP, BMP1, FDXR, CDYL2, C1orf35, UBE2Z, HSPA8, RFC3, SAMHD1, ENDOG, ASL, PRC1, CPT1A, FUT8, ADAMTSL1, PLIN2, RNF166, PLD1, RAB3D, PSMC3, SMG1, H3C4, TUBB2A, NRDC, CAB39L, CSNK1G1, CDK1, SERPINH1, HSBP1L1, H3C6, TK1, GAA, TANK, TIMM9, EGFR, PLCB3, FNIP2, NINJ1, CDCA8, TIE1, RPL37, SCD5, NFKB1, CTSD, DCBLD1, KLHL2, SUPV3L1, MICA, ANKIB1, TUBA1A, CLIP3, NFKB2, FGD4, POFUT2, MDM2, RICTOR, IKBIP, HEY1, C21orf91, AP5Z1, HDGF, FST, ZNF696, TRIM14, CAPRIN2, DDX59, TNFSF4, S1PR2, OTUB1, TIFA, SIRT7, MT1F, INPP5E, TRIM36, MIDN, ATP10A, TMEM175, SQOR, TGFB2, AIMP2, RNF26, DCP2, B3GNT2, MOV10, SAT1, NDUFC2-KCTD14, TRIB1, PSMB3, RBM43, CBL, TDRD7, NCAPG2, SEPTIN10, TRIP10, TANC1, C11orf24, SLC35E1, H4C6, TCEAL8, MGAT5, TMEM170A, MYCT1, IFI44, ARL4A, PIM3, ABRACL, CHIC2, MAP4K2, SLC26A11, TAGLN, P4HA1, HHEX, ANKRD52, CDK6, AFTPH, FAT1, GMPR, CDC42EP4, IRF9, ESAM, DYRK3, UACA, UPP1, H2AX, MARVELD1, KDELR1, CBR3, FYTTD1, TAX1BP3, SRSF3, ABCC2, MICOS10, LNX2, TPM1, ENDOD1, ABHD14A, NOD1, RHOF, PHETA1, TCF12, RNF121, HEG1, PFN2, LPIN1, HNRNPM, ARMC10, SNAPC3, NFAT5, CALM3, COPB2, RGS4, EPHA2, C17orf67, ZNF24, RUFY1, DNAJB11, PLSCR4, TNFAIP3, SYNPO, AKTIP, PIR, TGFBR1, PPME1, PPM1K, TBC1D19, EVI5, LURAP1L, SSBP2, WTAP, SLC35D2, TNFSF10, SMIM3, RHBDF1, AARSD1, H2BC13, STARD10, SH3KBP1, QPCTL, HAGHL, DKK1, TMTC3, VAT1, CHID1, ZNF181, APOBEC3G, MCM6, ZNF438, KIAA1549L, TLE1, CNN2, ZNF468, DIXDC1, NDST1, POFUT4, CBX4, FITM2, ALDH18A1, ZSWIM8, XRN1, ATP8B1, FABP4, ITGB5, PRMT5, ZFYVE28, NKX3-1, FADS3, DENND3, DMD, CMTR1, GTF3C1, ADAM15, PDLIM4, PIK3R2, MYEF2, RTL6, NFIX, PEAR1, LSG1, RIPOR1, MCM2, CNPY2, H4C1, PARP6, ZFHX4, NME1, MAD2L1, PMAIP1, PCLAF, SP100, GRN, DLGAP5, GINS1, IGFBP4, FSCN1, ELF4, AGPAT1, NR2C2, H2AC11, ATAD2, RCN3, FOXN2, CREM, CDH5, LPP, BAZ1A, F2R, BTG1, IFI16, INTS12, NUSAP1, IFITM3, KLF13, NUDT1, SOCS2, CCNJ, UHMK1, KANK1, HIBCH, ITGB1, ABHD5, RPUSD1, NUAK2, CLSPN, RAP2A, ME3, CTXN1, MED6, OXSR1, ECPAS, S100P, H2BC18, JMJD8, COL1A1, GAREM2, HSPA1A, UBXN6, PDLIM2, HAUS2, LDOC1, NIPAL3, SH2D3C, TRIM21, P4HA2, PDGFB, ZNF529, GFPT2, HLTF, EFEMP2, PRR7, CCDC9B, C12orf57, SOD2, ZNF133, SERINC1, DENND2B, PIK3R1, RAB30, P3H2, ANKHD1-EIF4EBP3, GTPBP2, ERAP2, ZNF469, RPS29, PEG10, H3C7, POMP, DNAJC10, AIRIM, SECISBP2, SLC7A2, INAFM2, PLK1, CENPU, PKD2, BLOC1S4, CSGALNACT2, ARHGEF17, MAP1LC3B, PML, H2BC9, TCEAL3, ECI1, MSX1, PTGR3, SLC25A28, FOXC1, PALB2, SLC11A2, LACC1, MON2, HECA, ARHGAP11B, METRN, RNF149, ME1, ZNF592, ZNF770, KPNA5, MRPL14, SLC6A9, TAMALIN, SMAP2, FLOT2, SPRED2, ANKRD23, NOTCH2, OSTC, FBXO5, MLKL, NGLY1, H4C3, NTN4, ATF7IP, TMEM268, FGF5, TICAM1, TRIM26, PITRM1, ZNF587B, RBM14, CRYZ, FAM171B, DDX10, UBE2L6, ANXA3, ARL5B, MMP16, SOCS1, ADIRF, GFOD2, KTN1, RASSF3, SEPTIN9, IFRD1, PLD2, CELF2, BNIP3, APBA3, ARRB1, GLI3, SDSL, SKAP2, PRKDC, TTC7A, CDK17, SLC50A1, SERAC1, TCIRG1, DDIT3, ADAR, APOBEC3F, PPP1R13B, RFC4, LOX, CATSPERQ, ENTPD6, SLC40A1, DCLRE1B, ARPIN-AP3S2, RNPEPL1, SMYD2, FBXO3, RAB3B, GLIPR1, DCAF6, DOCK6, ZNF790, H2AC21, NAP1L5, NEK3, KLHL21, NDUFB6, SELENOW, EIF2AK2, LMBR1L, CMSS1, TRAF3, CHCHD6, NID1, IL32, SIX1, ACADSB, ARHGEF28, GPI, TANGO6, ATP2B4, SHFL, GLO1, GYPC, WDR90, ATP6AP2, CCBE1, SMURF2, UBALD2, NID2, JARID2, HDAC8, MAP3K20, MECOM, PDCD11, FLCN, MXI1, TIPE1, BRPF3, HIF1A, REPIN1, FHL3, ARLN, HSP90B1, PTTG1, QSOX1, KMT2A, TMEM216, LAYN, H3C3, SDF2L1, CDK10, TRIM25, CORO7-PAM16, SMAD7, IL4I1, RRM1, PIGK, FEN1, DAGLB, TGIF2-RAB5IF, HNRNPA3, ATP6V1B2, LIF, ADD3, CDR2L, MPZL1, CASP7, ARL3, LYL1, SIAH1, H2AC14, TOM1L2, FKBP11, UAP1L1, DBN1, TNFRSF14, PLAGL2, RASSF8, EIF4A2, KPNA2, DTNA, C1orf115, RBPJ, TCEA1, PVR, FBXL15, SLC35F6, CNOT6L, GPATCH11, NEXN, STK32B, DOCK9, GORAB, TTC3, RAB31, VPS37C, ANAPC15, ZNF786, SERTAD2, ICA1, ZNF775, TMEM192, QPCT, AEBP1, ZNF37A, CYB561, OGFR, TPRN, PHF11, LDHA, MAPK12, OSMR, MYO6, TSPAN31, CD274, LIMS2, CAVIN1, GCLM, LGALS8, MORF4L2, BPNT1, PGBD1, RAPGEF1, ATP13A3, H3C10, IL1B, SNX18, MCMBP, POLR1E, USP3, ERBB2, DTD2, GOLGA3, MCUB, COG6, TANC2, ASAH2B, HOXD8, SH3BP5, ITGB3, TGFBRAP1, PGM2, GBP1, MAPRE3, SMYD3, RAPH1, ZC3H12C, CCND1, EGFL7, ARHGEF15, ID3, HADH, NFIB, ANXA6, SLC2A6, WWTR1, TSPAN5, TRAF6, DRAM1, H1-3, RRAGA, PCMTD1, CD40, TMEM255B, H2BC11, CDKN3, DBNDD1, HES2, NFATC4, ADGRL4, TEP1, FAM219A, PRXL2A, MITD1, WNK4, GCFC2, MRPL23, IGFBP6, MT-ND4L, XRCC4, COL4A2, PRPS1, HMGCL, ATP1B3, PABPC1, H4C8, TUBB4B, FMR1, TBL3, SCN9A, DNAAF2, PLTP, FOXN3, DPH7, ZNF117, TIPE3, LRRC8C, PPT2, VPS13C, PLEKHA4, TMEM165, ALG14, CDCA7L, LNPK, RMC1, PSMB10, OPA3, RMND5A, SLC2A1, PSME1, TRAF3IP2, SLC41A2, LACTB2, TMED3, CD44, ADORA2B, CCDC34, WDR11, TUSC2, TMEM69, COL6A2, H2BC12

Column: 12863_2021_992_MOESM4_ESM.xlsx-Additional_file_4_LEC_selected-Unnamed_1
Caption: results showed that perturbation using negative control A and B caused the deregulation of 7**4**  Additional file 4. Common, NCA only, and NCB only differential expressed genes of negative control ASOs against untransfected reference control in BECs
Genes (898): MAP3K2, MICOS10, ESX1, CCNYL1, ZNF197, H2BC17, SLFN5, HMMR, SLC35E2B, PYROXD2, HBEGF, KIF13A, EXOC4, ADAMTS1, NAB1, EBNA1BP2, MT1A, SEC24B, HEPH, MGAT4B, HLA-B, NARS2, RPS27, LETMD1, KRT81, AOX1, SEPTIN10, PLAUR, IGF2R, CEP55, ZBTB20, LRP8, ZNF91, G6PD, ADCYAP1, H2BC11, SERPINE2, EFNB2, FHL3, RNASEK, NUDT14, DNMT3A, POLR1C, SGO1, ASS1, TIMM8A, TSC22D3, NME2, VRK1, PRC1, EPB41L1, ADAMTSL4, PDF, HYPK, SLC12A4, PDGFB, PSMB3, H4C9, ZNF770, GRPEL2, SYNE2, AKR1C1, NISCH, SLC48A1, RBM3, ERN1, RIOK1, BTBD19, MICOS10-NBL1, CCND1, BCAS3, ZDHHC16, ZWILCH, RESF1, ARG2, CHST2, FAAP100, APLN, FBXL20, SESTD1, SLC25A32, MTSS1, NCEH1, TNS3, RPL37, TRMT6, MRTO4, AAGAB, TNNT1, SKIL, LRMDA, GMPPA, SMAGP, TMED2, BARD1, CTSD, EZH1, U2AF1, POLR1G, ODC1, PPARG, ALDH2, MANBA, CENPO, NR2F2, PPP1R3B, MLEC, PTPRM, NLGN2, NSUN2, H4C2, H2AX, SNCA, EMP3, SMOX, HOXA6, SLC26A11, MAP1LC3A, TPX2, YPEL5, KDM7A, SRSF2, H1-0, PSMG1, NOL12, SDF2L1, UBASH3B, NCF2, FOXN3, HDAC5, HYAL1, APPL2, SLC7A11, RNASE1, NIPSNAP1, BIRC5, ZWINT, ZNF358, MEGF6, BRIX1, GYPC, SEC14L1, CIRBP, COMMD1, GRINA, METTL1, PXK, ABHD4, AHNAK2, GJA4, H4C3, FAM76A, LRP5, FHL1, BCL6, SLC44A2, UMAD1, ADAMTS18, CEBPD, H2AC12, HES1, LDLR, TUBA4A, DUSP10, MAML2, DEPP1, CDKN3, THOP1, RCBTB1, MCM2, CREBRF, NCOA6, AKAP12, PSMD12, AGPAT2, UFL1, CCNB1, SOX4, SPRY1, ANKRD55, TSC2, IQGAP3, RNASEH2A, UBIAD1, DUSP5, NSUN5, TMEM25, SNX14, C1orf21, MLLT11, PABPC1, LRRC59, H1-1, THSD4, LRR1, GRB14, GARRE1, KHDRBS3, OIP5, ZFYVE1, PSG4, MRPL27, TNFRSF10A, ENO1, DDX60L, SQSTM1, FCGRT, HMGB3, PRXL2A, PPP1R13L, SLC35E3, OSTM1, ABCC3, SAPCD2, ERLIN1, PLOD2, KIF18A, IER2, ZFYVE16, DOLK, RPL37A, MRPL14, HS2ST1, PLD2, DHRS7, BBS2, WDR4, CABLES1, PSMD13, FBXO25, SLC1A5, PTCHD4, SPNS2, GDF15, GCOM1, NOC2L, RAP2B, GSTM3, GGT5, PWP2, BCCIP, TCEA3, LMBRD1, ESAM, CDK1, ZMAT3, H2BC3, PLSCR4, JUN, KIT, ZFP90, PIGW, HEBP1, H2BC14, FN1, MCM10, PRDX4, ZC3H6, ANKRD46, CDC20, PHTF1, BBC3, ZNF609, CD302, WDR77, BUB1B, FKBP11, TIPE3, CSRP2, FN3K, H4C14, OCIAD2, SKA2, H4C6, CLIP4, H4C5, NECAB3, IBTK, MAN2B1, H3C6, MED27, EPSTI1, BRWD1, G0S2, PHB1, HMGCL, TPM3, PSMD11, SDC4, SLC44A1, BTG2, GIGYF1, TRIM56, VPS13A, H2AC6, C1RL, FANCB, H2BC18, ILF2, H2AC11, RIC1, C4orf46, RGS7, PCDH10, PTBP2, TAGLN, H4C1, GINS1, LIMS2, NAV1, IFITM10, DNAJB5, DSCC1, COL18A1, H2AC4, TIMP2, TUBB3, KRT80, POLR1D, DRG1, TUBB2A, H1-5, PDK4, DHCR7, TJP2, CCNA1, HMGA2, SMTN, ZNF48, CMSS1, FHIP2B, VPS13D, RNF24, CDC42EP5, PRPS1, HSPG2, SNRNP25, BCHE, AHSA1, DPM3, IFIT3, DTYMK, NUS1, TMEM135, PDCD4, H2AC25, PARP14, MEIS2, EXOSC3, NRARP, DSTN, KIAA0930, DUSP3, IRS1, POMP, CCDC159, ADIRF, KLHL4, DIAPH3, LPP, GMPR, BPGM, SLC6A6, PLXNB1, H2AC14, GLUL, PARPBP, RPUSD2, IFI35, SESN1, FBN1, CPNE7, YPEL3, DNAAF10, DCTPP1, TUBA1B, CD81, NOC4L, CHST15, SELENON, PHF11, ZFHX3, LAMA5, TNFRSF14, PPP1R3C, SERPINH1, SEMA3G, CYCS, GPCPD1, PSMB8, H2BC5, CASP1, FLNB, UTY, H3C4, BDH2, SLC7A5, COX20, PGGHG, H3C7, NOTCH4, PLK3, BCL2L12, NOP16, SIK2, MT1F, DCXR, CCBE1, LOX, TRPT1, CDCA3, MAF, ABCC1, TRIB1, SLC38A2, SLC2A1, SLCO2A1, MKNK2, TP53I11, PDLIM3, SMYD3, FOXO3, SEPHS2, KPNA2, GSTM1, HSPH1, APOBEC3F, HSBP1L1, CXCL12, MBD5, HTRA1, PARP10, SLC43A2, SERTAD1, ATOH8, SRM, PLCD3, MEF2A, TNFAIP2, HIPK2, PAQR8, ACE, ACBD4, NFKBIL1, ATXN2, LRIG3, KLHL21, NOL6, HAT1, FAT1, RPS6KA2, CCDC85C, MIMS2, SENP7, ARSD, GOLT1B, LGALS3, TCP11L2, CHD2, FJX1, EXTL2, ZNG1E, COL5A2, MRPL10, TP53INP1, CEP128, CFAP298, MIB2, TMT1A, CLK1, LTBP3, PDXP, H2AC18, CCNA2, EMCN, TNFRSF11B, VEPH1, PRMT1, ABI3BP, TUBA1C, HS1BP3, HOXA2, PRPF39, PCDH9, TOMM5, HSP90B1, IL17RC, NSMF, EPAS1, IFI16, SHANK3, PRSS23, UTP3, ITGA10, NBEAL1, MTA3, TFB2M, EMC6, IGF2BP3, SNED1, FKBP4, NRGN, BAMBI, ATG101, ASAH1, KAT2A, UHRF1, FKBP5, AMMECR1, MICA, HSP90AA1, ASAP1, PRICKLE4, GSN, TNS2, COL4A2, TMPO, EIF2B3, MXD4, PPAT, ADK, ERV3-1, ABLIM3, GSTCD, ZC3H10, DEPDC1B, MYOF, SGSM2, IGFBP6, FAM167A, LYRM9, UBB, NALCN, PFAS, FNDC4, DBF4B, CRYL1, BLTP1, LIMCH1, NUAK1, CASTOR1, ZNF862, THBS1, PCMTD1, MSMP, TK2, ZNF521, RBM8A, PIK3C2A, ITPK1, H6PD, RNF5, CTSF, POLR2F, NUDC, ZNF816, CDC25A, CCDC34, DDIT4, GAB2, IGFBP5, MAPK8IP3, BCAM, H2AZ1, GAA, VSIR, NRAS, KTN1, SFRP1, ORAI3, NDUFAF4, RFNG, ZNF592, CENPF, HSPE1-MOB4, PDE5A, POLR3K, DHRS3, COG5, TFRC, VWF, H3C10, SLC12A7, MGARP, H4C13, NOLC1, PTPDC1, PIDD1, KPTN, AKR1C3, SMAP2, CD68, NME1, FRY, KALRN, TECPR1, VKORC1L1, TNFRSF1B, AIFM1, HIP1, NRP1, CD320, COL4A5, TLR4, ZNF337, IL15RA, STX17, TANC1, MMP14, PLPP3, ADA, PAGR1, CACNB1, PTRH2, TAF13, MRPL18, IPO4, FARS2, VPS33B, PSME1, TFPI2, H4C8, KIF4A, EIF2S1, TTC8, CLK4, TIMM10, MIS18A, HIF3A, GBP3, RALGAPA2, SERPINE1, KCNMA1, TSPYL2, COL4A1, ARF1, DNAJC4, PAQR4, MAMDC2, CALCOCO1, MYO18A, NPIPB5, H2AC8, ZNF117, TSLIG3A, SCN1B, LOXL1, EEF2, ICA1, SULF2, HEXD, ABCB7, PHF1, TRIM22, FBXO44, NAV2, PFN2, CUL4B, RHOBTB1, MKLN1, CPA4, ANAPC15, LRRC1, ADRA1B, SRC, SEMA6C, P3H1, NOSIP, LDAF1, DENND11, FEM1A, SLC16A3, NCOR2, CENPW, CFAP54, PITRM1, ARL6IP1, DNMBP, AK5, ZCCHC14, NR2C1, UBE2L6, ARHGEF28, UBA5, PXDC1, TIMCC, TCN2, KIF20A, EPHX1, PLD1, PABIR2, RND3, UBE2K, UBXN6, PHC1, TAP1, TGFBI, TEP1, ATP9A, KIF11, SLC41A3, ERCC6, RAD51, ARMC6, PROS1, LRATD1, PSAP, GAB3, CALM1, H3C11, H2BC26, GRAMD4, ESM1, CPLANE1, RUVBL1, ENDOD1, PGBD3, PTPRS, FTH1, STAT6, VPS29, KANK3, RNF213, DHCR24, NYNRIN, H2AC7, SYNPO, ACADS, ZFHX4, MIF4GD, TKT, MRNIP, DCHS1, RRP9, ADAMTS4, H1-10, PAPPA, RCN3, MICU3, MRPL4, LAMC2, FILIP1L, H2AC16, NCOA3, MARCHF1, RRP15, IRF1, GABRE, KCTD12, ARPIN-AP3S2, CDC6, EXOC3L1, NUCKS1, CNR1, TMEM158, PDE2A, PDLIM1, CEP95, KCNN4, KTI12, NFKBIA, JDP2, ATG7, ITPR3, FADS3, KLHL24, C1QTNF5, CPQ, PSMB9, SLC24A1, FKBP1C, AHNAK, CPT1C, PRELID3A, CD38, NQO1, COLEC12, SLIRP, DBNDD2, SMC2, FTL, POP5, EPB41L4A, UBE2C, PLXND1, MMRN1, DNAJC9, H2AC13, ITGB4, SPC25, BEX1, FEZ1, TIMM50, PSME3, H2BC13, GJA1, TK1, RUVBL2, SNRPF, ANXA2, SAT1, GOLGB1, H4C4, SEC61G, MTA1, IFT52, GOLGA8B, EPS15, S100A2, GLRB, CLIC1, MTHFS, H2AC15, SRPX, MAOA, SLC43A3, H2AC19, CCDC68, NTMT1, MMP1, TM4SF1, H3C15, SPATA20, PLK1, NDRG4, PLCD1, RPL24, RRS1, VPS9D1, YRDC, UTP18, MIGA1, AKR1C2, PDGFA, NUDT16L1, FAM167B, H3C1, MRPL50, NANS, SKA1, AURKA, ANKRA2, NOL11, HSPE1, IQCK, ICAM1, H3C3, QSOX1, CD99L2, TUBB4B, LPIN2, CSTF3, MTHFR, MGP, PLA2R1, ERVK3-1, TBC1D8, ZNF841, CD9, ACAD11, CD99, FGF5, RHBDF1, NEIL1, MYZAP, TPM2, IMPA2, ITGA11, MRAS, LMAN2, MPDU1, SHFL, PLCG1, VPS13C, DHX15, MCAM, HYOU1, INO80B, SLC40A1, OGFOD1, CCDC92, HACD2, AURKB, KIAA2013, TP53RK, GJC2, INHBA, PLXNB3, CCM2L, EXOSC6, DDX39A, ZKSCAN1, NCBP2AS2, TRMT61A, BOLA2B, MRPS12, PNRC1, ITGA6
